Paper: PMC12258822
Source: Rummagene, which extracts columns of genes from supplementary tables. Genes are given as human symbols even where the study used another organism, and not in the table's order.

Column: OJO-18-177.nxml-Table_1-Cataract_grade
Genes (5): KRAS MSC LZTR1 SOS1 PTPN11
